Paper: PMC10711016
Gene lists read by software from the paper's tables and supplementary files (Rummagene). Names were converted to human gene symbols, whatever the organism studied; row order is not kept.

Column: 41368_2023_260_MOESM2_ESM.xlsx-up_AD_vs_PD_612-gene_id
Caption: human palate (Fig. 3a–d). Complete gene sets and annotations are found in Supplementary File **2**  Supplementary File 2
Genes (342): PPDPFL, ENPP3, ZNF676, SERPINB1, CADM2, AVPR1A, CALB2, ROBO3, FRMPD4, PPP1R1C, TAFA1, EFCAB13, PDE1C, KRT81, MMP10, PHOSPHO1, AMTN, ACKR4, CD274, ZNF331, C5orf63, KRT36, LRRIQ1, CTH, HPD, PCDHAC1, IL13, DAPK2, WIF1, HTR2C, DRD5, AKR1C2, CES3, AKR1C4, MYMX, ARC, TMEM221, GPRC5A, UPP1, RSPO3, DPY19L2, MYOT, RAMACL, SCRG1, TMPRSS11E, SAXO2, HNF4G, ABCC8, CYP3A5, SHOX2, DUSP5, ALDH1A1, KRT27, PDE1B, CAB39L, GABARAPL1, KLF9, ADH4, SMCO3, FCN2, DPP6, IGF2BP1, B3GAT1, FSTL5, ATRNL1, KIAA0408, ANO4, SYT10, MMP1, GPM6A, PON3, AQP7B, SORCS1, ERRFI1, ABCA8, MMD, TMPRSS5, DLEU7, SPMIP5, REDIC1, SLC22A3, PPP1R36, SLITRK1, SYT15B, SALL3, LHX6, LRIT2, SLC25A18, XKR4, DRP2, KCNH8, NPFFR2, RNF122, TMPRSS2, CTNNA3, HSD11B1, TSPAN19, ADGRF1, MMEL1, C14orf39, CNTN6, ACVR1C, MT3, GABRA2, SLC36A2, SESTD1, CCL4L2, PGA5, MYO18B, TTC23L, RBP7, CD69, CLC, VEPH1, CCDC158, EDN2, FAM135B, PDZRN4, SNX10, IL33, SYT14, ABCD2, PLA2G5, ATP8A1, IER2, TCEAL7, FER1L5, NME5, ATF3, MGP, BEX5, CSRNP1, CA4, EGR3, OLR1, CSRP2, SELENOK, SCGB3A2, MAP1LC3C, TNFSF9, NOSTRIN, INSRR, ACTN2, DUSP1, SHC4, DTNA, PLP1, ART3, ABRA, FOXC1, GABRA6, FOS, LGI1, FAM47E, GADD45B, FCGR3B, CCR3, CECR2, TMEM196, MYEF2, PTGS2, LMO7, BPIFB4, TUBAL3, GPBAR1, SLC20A1, NEXN, PRKAR2B, SEC14L6, POU3F2, ZNF831, ADGRD1, GHRHR, GRIK3, ALLC, FOXC2, MOGAT1, DUOXA2, SRPX2, CCL2, STRA6, PLAG1, CFH, KCTD19, FGF10, ADRB1, CALCA, FOXD2, CEACAM6, LRRTM2, BEX1, DKK4, TMEM215, OTC, UGT1A1, SLC7A10, ADAMTS1, RPE65, CFAP20DC, ACADL, CCL8, SLC13A5, MME, CEACAM1, GLRA2, RDH5, IDI1, FGL2, GRB14, LHX4, KCNE1, ADHFE1, DIO2, ABCC9, SIX1, ABCA6, GREM2, MAL, CAPN14, CCL26, SLC27A6, CCL3, CPA1, UAP1, MLIP, CRHBP, CCDC181, NLGN1, SLC1A7, KLHDC8A, PIRT, ADM, MRAP, PAX3, CDH19, FABP3, ATP1B1, C4orf33, PTCHD1, MEI4, SCN7A, PPP1R15A, PEX5L, GLYAT, ALKAL2, KIF5C, LIF, LPL, NRK, MGARP, PIGA, TMEM88, IER3, PTPRQ, THRSP, RTKN2, KCNT2, CPED1, TULP1, ST8SIA2, ZNF385B, LMX1A, ANXA1, SFRP5, STMN4, PGBD5, LRRC53, AGMO, MLNR, KRT38, HCN1, MLLT11, KRT4, KCNRG, BTG2, GPC5, FEZ1, TTYH1, CCL3L3, LOC441239, TSHR, NAT2, KERA, CEACAM7, NPAP1, ZFP36, GJC3, PYY, NKAIN3, ANKRD37, DCHS2, APOD, CNTN4, HBEGF, IRX6, NAALAD2, ADGRG2, NPBWR1, CDKL2, C22orf23, KLHL31, NAP1L2, MMP12, CCDC39, B4GALNT2, STK33, FGF1, APOC1, PADI1, MGST1, SLC6A4, NKAIN2, CNTF, ADGRG4, RYR2, ACSL1, PPARG, MAPK10, PCP4, NCMAP, MEST, TBX22, FMO1, KCNJ9, KANK4, PDE6A, NPFFR1, DUSP2, PDE11A, KCNK17, SLC16A12, IL1RN, NR1H4, PRMT9, ESR2, SLC4A9, AKAP19, ANGPTL4, ENPP1, CDO1, CCL24, SLCO1A2

Column: 41368_2023_260_MOESM2_ESM.xlsx-up_AD_vs_PD_612-gene_symbol
Caption: human palate (Fig. 3a–d). Complete gene sets and annotations are found in Supplementary File **2**  Supplementary File 2
Genes (336): TMEM221, PTPRQ, LMO7, CDO1, SRPX2, ARC, PGBD5, MAP1LC3C, CD69, NAT2, FGL2, FOXD2, KCNJ9, ADRB1, DRD5, AKAP19, ROBO3, MMP12, KCNT2, CCL26, CPA1, SLC6A4, PIGA, SLC36A2, FGF1, PDZRN4, STRA6, NOSTRIN, TMEM196, TCEAL6, PLAG1, PRMT9, MYOT, HBEGF, CCL24, ART3, NPFFR2, ADGRG4, FSTL5, KIF5C, LRRIQ1, MGST1, FMO1, SYT10, LRIT2, DAPK2, PLP1, NKAIN3, GOLGA8M, PEX5L, C22orf23, CSRP2, EFCAB13, MEI4, KCNE1, SLCO1A2, AVPR1A, FAM47E, ACVR1C, SLITRK1, KCNH8, TAFA1, TUBAL3, CCL8, AKR1C2, IDI1, ABCA6, GJC3, GABRA2, NR1H4, INSRR, DPP6, SLC4A9, CNTF, PRKAR2B, NAP1L2, APOC1, NLGN1, KRT27, PDE1B, PPP1R36, CES3, PGA5, AMTN, IGF2BP1, ANO4, APOD, NCMAP, EGR3, DUSP5, FRMPD4, ADHFE1, BTG2, CAPN14, TMPRSS5, SLC7A10, NPAP1, GHRHR, IL1RN, XKR4, BEX5, EDN2, REDIC1, GRB14, TMPRSS11E, MGP, UGT1A1, GPM6A, SCRG1, FCN2, STMN4, TMEM215, LHX4, KCTD19, ACKR4, ADM, ATF3, DRP2, MLNR, ABCC8, PCDHAC1, ANGPTL4, PTGS2, SLC22A3, ATRNL1, THRSP, NPFFR1, ADAMTS1, ZNF831, FAM135B, ZNF676, ST8SIA2, WIF1, AGMO, PHOSPHO1, SHC4, SIX1, ACSL1, NEXN, ESR2, C4orf33, SLC1A7, CEACAM7, CSRNP1, SPMIP5, ACTN2, CCL3, FER1L5, SESTD1, ALDH1A1, SALL3, ABCA8, ABCC9, ADGRF1, LIF, TNFSF9, ADGRG2, ALKAL2, LRRTM2, RDH5, CAB39L, KERA, TULP1, CYP3A5, GPRC5A, SHOX2, DTNA, MMEL1, LRRC53, CPED1, CALB2, UAP1, IL13, STK33, KCNK17, OTC, RBP7, PYY, SAXO2, CEACAM1, CECR2, SERPINB1, CADM2, ABCD2, PPDPFL, NPBWR1, RAMACL, PLA2G5, PPARG, POU3F2, KCNRG, CCDC158, CCL2, NKAIN2, PPP1R15A, MLLT11, MLIP, ADGRD1, PAX3, DCHS2, MT3, LMX1A, MRAP, SEC14L6, ENPP1, TSHR, HPD, PON3, PIRT, GABRA6, KRT4, ATP1B1, DPY19L2, KLHL31, CDKL2, RNF122, TSPAN19, MAL, BEX1, MMP10, GPC5, SLC25A18, KRT36, AKR1C4, ACADL, TTYH1, SFRP5, MGARP, CD274, NME5, GADD45B, SLC20A1, GRIK3, NRK, RTKN2, MOGAT1, SYT14, KIAA0408, CTNNA3, GLYAT, CA4, PDE6A, DIO2, SELENOK, MAPK10, MYO18B, B4GALNT2, KRT81, MYEF2, MMP1, IRX6, ERRFI1, SLC16A12, FOS, SCN7A, ZFP36, KRT38, MMD, UPP1, DKK4, CDH19, KLF9, TTC23L, FOXC2, SCGB3A2, ADH4, HTR2C, SNX10, GREM2, GABARAPL1, CNTN4, FGF10, TBX22, DUOXA2, ATP8A1, B3GAT1, HNF4G, SLC13A5, SMCO3, MEST, FABP3, OLR1, PDE1C, CRHBP, ZNF331, ALLC, HCN1, IL33, KANK4, GLRA2, LHX6, ABRA, BPIFB4, IER3, TMEM88, DUSP2, FCGR3B, PTCHD1, MYMX, FOXC1, DUSP1, CCDC181, GPBAR1, CCDC39, C5orf63, VEPH1, LGI1, RYR2, ANKRD37, MME, SORCS1, RSPO3, PCP4, PDE11A, LPL, CLC, RPE65, CEACAM6, SLC27A6, CNTN6, ENPP3, C14orf39, PADI1, ANXA1, CALCA, CFAP20DC, HSD11B1, KLHDC8A, CFH, NAALAD2, CTH, PPP1R1C, TMPRSS2, ZNF385B, TCEAL7, IER2

Column: 41368_2023_260_MOESM2_ESM.xlsx-up_A_vs_P_191-gene_id
Caption: human palate (Fig. 3a–d). Complete gene sets and annotations are found in Supplementary File **2**  Supplementary File 2
Genes (151): P2RX1, KCNH7, TMOD1, PCOLCE2, FOXA1, RBFOX1, PKD1L2, SCUBE1, KLB, ANGPTL8, FGFBP2, PWWP3B, FABP4, TRARG1, SLC17A8, CA3, VIT, PKNOX2, MLXIPL, CIDEA, EFEMP1, LVRN, HAND2, NR4A2, MFAP5, KCNIP2, SLC6A20, FOXG1, CPAMD8, FLRT1, KRT33B, IGF2BP2, SCUBE3, MAOA, WFDC6, TMEM100, GPAM, PFKFB1, SLC6A1, ADH1B, ABCA9, WNT16, OLFM3, GSG1L, C5orf58, MAOB, GPD1, LIPE, SOST, ADIPOQ, MMP3, ADH1C, MTARC1, STOX1, PLAAT5, RND1, ABCA10, ALX1, NNAT, ADH1A, SBSPON, RIMS4, ACTC1, HIF3A, AQP7, UPK1B, PCK1, USH1C, ANGPTL7, FOXL1, SLC14A2, APOBEC3A, FGF9, GYG2, LHCGR, KRT77, SULT1A2, KCTD8, CRYAB, FOXI2, C14orf180, ERC2, CHRNA2, CNKSR2, WFIKKN2, GPC3, G0S2, CNN1, GHR, PLAAT3, LEP, NTRK3, GLI1, RBP4, SCD, SLC38A3, SLC22A25, SCARA5, APOBEC2, EPHA6, PPP1R1A, SPX, ADGRL3, CIDEC, BMP5, FGF12, HEPACAM, AKR1C8, KRT33A, PENK, SORBS1, UNC13C, FRMPD3, SH3GL2, PPP1R1B, SALL1, MYOC, LGALS12, TENM1, PDK4, TBX18, VTN, NPTX1, BMPR1B, UGT1A8, SFRP1, KLHL33, LYPD6, EGF, GSTA1, PLIN4, TMEM132C, PDE3B, NDNF, S100B, PLIN5, PMP2, FLRT3, TMEM179, TGM2, EYS, PLIN1, HTR1D, PKDCC, DES, CPNE4, BMP3, MYL4, ANGPTL5, KRT40, MCF2L2

Column: 41368_2023_260_MOESM2_ESM.xlsx-up_A_vs_P_191-gene_symbol
Caption: human palate (Fig. 3a–d). Complete gene sets and annotations are found in Supplementary File **2**  Supplementary File 2
Genes (149): APOBEC2, STOX1, SULT1A2, CA3, ANGPTL7, KLB, EGF, FOXI2, CHRNA2, KCTD8, LGALS12, SBSPON, NNAT, UPK1B, IGF2BP2, ERC2, BMP3, PPP1R1A, CRYAB, USH1C, NDNF, SCD, ACTC1, ABCA9, TGM2, TMEM100, GHR, ALX1, MYL4, ADH1A, MTARC1, KRT33B, TMOD1, GLI1, DES, CNKSR2, LYPD6, PCK1, TRARG1, SCARA5, LEP, FRMPD3, ABCA10, SH3GL2, PLAAT5, LVRN, FOXL1, PKDCC, MLXIPL, HEPACAM, SOST, FGFBP2, WFDC6, ADH1C, MCF2L2, HTR1D, PENK, GPD1, NPTX1, KCNH7, MYOC, PLIN5, ANGPTL5, TMEM179, CPAMD8, PMP2, PKNOX2, RND1, CIDEA, WFIKKN2, RBFOX1, TBX18, EYS, SLC38A3, CNN1, SLC6A1, FLRT3, G0S2, PWWP3B, NR4A2, PFKFB1, GYG2, MFAP5, PDK4, FOXG1, LIPE, KLHL33, FLRT1, FGF9, EPHA6, SPX, MAOB, SLC14A2, HIF3A, GSTA1, VTN, SCUBE1, SFRP1, PLIN4, PDE3B, PLAAT3, CIDEC, C14orf180, PKD1L2, RIMS4, SLC22A25, RBP4, P2RX1, MAOA, WNT16, UGT1A8, VIT, PPP1R1B, KRT77, TENM1, ADGRL3, SLC17A8, FGF12, PLIN1, SCUBE3, OLFM3, KRT40, ANGPTL8, SORBS1, LHCGR, ADH1B, TMEM132C, KCNIP2, UNC13C, SALL1, FOXA1, GSG1L, HAND2, PCOLCE2, BMPR1B, SLC6A20, AKR1C8, FABP4, C5orf58, BMP5, NTRK3, GPAM, S100B, CPNE4, ADIPOQ, MMP3, EFEMP1, KRT33A, GPC3

Column: 41368_2023_260_MOESM2_ESM.xlsx-up_AS_vs_PS_208-gene_symbol
Caption: human palate (Fig. 3a–d). Complete gene sets and annotations are found in Supplementary File **2**  Supplementary File 2
Genes (94): LYVE1, ZNF470-DT, KRT34, CLSTN2, MAMDC2, MYCN, ALDH1L1, MCF2, SULT1E1, SLC2A4, SP8, GSN, SPRY2, SLC16A9, GSTT2B, HSPA1B, MTUS2, ADAM7, LDHD, FOXQ1, PI15, SLIT2, WDR93, SLN, PDLIM3, TRDN, NPY2R, GJB1, ZNF474, ZFAND2A, FKBP1C, HSPB8, CHRM1, HMGCS2, ISL1, LHX9, ACTG2, PTCH2, PLAT, FAM241B, ITIH3, GFI1B, TNXB, HMCN2, CTNND2, LIPJ, MYOZ1, SSTR1, LOC102723475, TF, CDH20, CLEC3B, APC2, PSG4, SPMAP2, ISL2, PNMA8C, GRM3, EDN1, MAS1, TNS1, HHIP, EXTL1, HSPB6, PPP1R3C, LTBP4, ALX3, PCDH8, F10, ASIC4, KCNS2, ACACB, HSPA1A, ZNF334, PLEKHB1, ITLN1, GLYATL2, IYD, KBTBD12, S100A3, OPCML, DUSP8, KCNC2, FAM156B, ESRRG, SH3BGR, USP6, CHRNA4, ALDH1A2, KCNS1, SULT1C2, DNAJA4, SCN5A, NR0B1

Column: 41368_2023_260_MOESM2_ESM.xlsx-down_AD_vs_PD_506-gene_id; 41368_2023_260_MOESM2_ESM.xlsx-down_AD_vs_PD_506-gene_symbol
Caption: human palate (Fig. 3a–d). Complete gene sets and annotations are found in Supplementary File **2**  Supplementary File 2
Genes (321): TXNDC5, JPH3, COL6A5, CYBA, DACH2, CHRM2, MMP7, CASP14, CHADL, MUC4, SYT13, COL23A1, ZBED6, SOX18, CACNA1G, CNTNAP2, SAMD14, NXPE4, KCNH1, TFAP2B, KCNA1, TMEM229A, P3H1, KCNJ12, BPIFB2, KCNA4, MMP27, KCNG1, VASN, ADGB, MAGEL2, EVA1B, FBN2, SEL1L3, ZIC1, ITGBL1, ADRA2A, LTF, PCDH10, SHANK1, ZFPM1, PODNL1, PYDC1, SOX14, EPCAM, PTGDS, SGCZ, AQP5, WNK2, IL2RB, FAM240A, KRT222, DSC1, POU3F3, INSM1, APCDD1, DMBT1, KIAA0513, AGMAT, DRGX, INSYN2B, ERBB4, CHSY3, PRSS23, KRT10, FKBP10, CNTD1, DSEL, NKAIN4, GRIK1, MRC2, MUC7, TPST1, NOC4L, TTYH3, SEPTIN3, GALNT6, USH2A, CSMD2, HOXD11, SMOC2, CRISP3, SHC3, TNC, COL12A1, QPCT, EYA1, TAFA5, MMP2, LRFN1, KCP, PROKR2, ZIC2, SP5, ALPL, NME1-NME2, MB, SCGB3A1, FNDC10, KLK1, MGAM2, CRACR2A, ADCY1, CRISPLD2, IRX1, RCN3, RGPD1, KCNIP1, HOXA1, VWC2, FOLR1, ADAM12, TRIL, NKX3-2, OLFM2, SDC3, KHDRBS3, TMPRSS3, PDGFD, TCN1, COL6A3, TMEM200A, MMP23B, TMEM119, ADM2, MLPH, CLEC12B, LOXL2, ATP2B3, SEZ6L, LCE1E, MYOM2, GAS1, GAS6, PKLR, C1R, CEMIP, CD276, COL16A1, COL26A1, SCARF2, KCNH2, RSPO4, CHRNA1, AEBP1, EPHA3, NICOL1, COPZ2, COL14A1, GALNT4, SEMA6B, GRIN2D, TMC5, FOXI3, WDR72, ELFN1, DIRAS1, MAN1A1, EPHA7, CHDH, TMEM200C, ICAM5, LPO, ILDR1, FOXJ1, RTN4RL2, PANX2, FOLH1, SLC6A3, RAB3B, XBP1, HOXA13, SPDEF, LDLRAD2, TNNT1, GPR176, ATP6V1B1, RUBCNL, PRSS51, SRXN1, PDE8B, CHST6, ZG16B, MUC5B, TJP3, P3H4, H4C5, CFAP65, CDH2, KCNA3, TEX15, IGFBP4, VSTM2L, FRMD7, RAB39B, GRID1, CACNA2D3, CELA1, TTR, SPON1, P3H3, TMEM59L, ATP6V0C, CGREF1, SSC5D, CBLN4, PRKAG3, NYAP2, CD8B, ATP2C2, P2RX6, LY6K, BSND, APBA2, FSCN1, C1QL1, UNC5A, SH3PXD2B, MISP3, CNGB1, KCNC1, FAM43B, MYO3B, GASK1A, DPYSL5, PAK5, MFAP2, GPT, ADAMTS14, COL6A2, MFSD6L, ARHGAP22, ACAN, ZIC5, CLDN5, TBXA2R, CADPS, SIX2, MATN3, SAMD5, SEC11C, PIGR, DLX2, HORMAD1, ADAMTS2, ELAPOR1, ADAMTS3, TMEM121, PDF, VTCN1, ATP2A3, COMP, CREB3L1, B3GNT6, ECM1, KIF26B, ARPP21, TRPV4, LRRC15, SP7, SERPINF1, RHPN1, VEGFD, MMP14, MMP17, PLPPR1, COL6A1, HEPACAM2, LRRC26, LAMB4, ATP2B2, UPP2, MTHFD1L, PLTP, LAMP5, PSAPL1, CCL20, DLX6, CCN5, APLP1, C1QTNF5, MAB21L2, BGN, NTN3, RAB5IF, LSP1, GRPR, TBC1D30, SLC4A8, NANOS1, PLPP4, GALNT10, ANO7, ERN2, LIPC, POU3F1, ITGA11, C2, AGR2, TENT5A, RUNX3, CTSK, CERCAM, PRR36, IL34, LHX3, SERPINH1, EFNA2, COL5A1, TMEM178A, AGR3, NOTUM, NHLH1, TSPAN8, SEZ6L2, ZNF296, HTRA1, PAPSS2, RHBDL1, POU4F3, ENTPD8

Column: 41368_2023_260_MOESM2_ESM.xlsx-down_A_vs_P_276-gene_symbol
Caption: human palate (Fig. 3a–d). Complete gene sets and annotations are found in Supplementary File **2**  Supplementary File 2
Genes (135): NKD2, POU2AF1, MDK, GRIA3, COL1A1, ECM2, COL3A1, PRND, GDF7, TNFRSF18, NDST4, COL11A1, LEF1, CD79A, OMD, TMEM92, MEX3A, GREM1, LUM, TMDD1, WNK4, ADAMTS18, TMEM132E, CLDN22, KIF25, CLEC11A, CLEC2A, VCAN, ACOXL, RUNX2, LOC102724971, RALYL, CPXM2, ALPK2, PDPN, DAZL, C11orf87, CBLN2, PPIC, RGS7, CPXM1, NRCAM, CCDC85B, TRMT9B, PXMP2, CCN4, LOX, OBP2A, TEX9, LCTL, GPR158, PIM2, PRDM6, MLC1, IGLL5, TMEFF2, CILP2, DERL3, EDIL3, PAEP, CD27, CRISPLD1, TNFRSF13B, SIX3, COL27A1, NTNG1, COL6A6, TMEFF1, PRR7, APELA, GATA3, THBS2, SPP2, ZNF215, THY1, SORCS2, RNF112, SLC24A2, COL1A2, SP9, TNFAIP6, SCUBE2, P4HA3, ANK1, TMEM160, GPR78, ERMN, MC4R, FCRLA, RTL3, IGDCC4, INSC, RSPO2, PRSS35, CFAP54, CTHRC1, GALNT14, KREMEN2, GLRB, MAGEB17, COL5A2, CHN1, BHLHA15, SPARC, TMEM132B, TGFB1, PDXP, PTGER2, ZNF469, CNTN1, ADRA2C, FCRL5, ASPN, DLX1, BARX1, LAYN, OGN, NELL1, MZB1, HS6ST3, CPZ, PCOLCE, SLC5A3, DNAAF3, OASL, CHRDL2, SHANK2, C1QTNF6, TRPM3, SLAMF7, CPN2, CPNE7, STMN2, PXDNL, COL10A1

Column: 41368_2023_260_MOESM2_ESM.xlsx-down_AS_vs_PS_255-gene_symbol
Caption: human palate (Fig. 3a–d). Complete gene sets and annotations are found in Supplementary File **2**  Supplementary File 2
Genes (93): SERPINB4, NRG1, TPGS1, OR2T8, CD8B2, PLEKHG4B, C4B, CLDN24, PLEKHS1, IRX4, TAS1R3, DNAAF1, TH, LOC102723407, SH2D5, C2CD4C, TNFRSF17, CLEC6A, FCRL2, P2RX5, TXK, FGF14, ADAT3, TDRD5, LAMA1, CFAP90, ZBP1, CXCL13, NUGGC, TRIM58, GUCY2C, TMEM156, TRPA1, E2F5, HGFAC, FZD3, HAGHL, HOXA9, GBP5, MEI1, EAF2, CIMAP1B, TENT5C, RAX, GZMK, HS3ST4, UGT2B17, CALHM6, SPAG4, CIBAR2, CHST2, LY9, GRP, HLA-DOB, OR7D2, FAM133A, HOXA5, MATN1, LGSN, UBD, OR2W3, LGALS9B, CXCL10, CRLS1, IGL, CFAP57, WDR86, STAP1, TDRD1, FGF13, CD38, RGCC, KSR2, GPR18, UBASH3B, IFI6, EPOP, MAPK15, MINAR1, NKX6-1, KCNS3, CXCL11, SLC17A9, WFDC1, RGPD2, SLC47A2, THOC3, PLA2G7, PAX5, PNOC, TUBA8, IRF4, CFB

Column: 41368_2023_260_MOESM2_ESM.xlsx-up_AD_vs_AS_22-gene_symbol
Caption: human palate (Fig. 3a–d). Complete gene sets and annotations are found in Supplementary File **2**  Supplementary File 2
Genes (9): GPC5, MYO5C, ASB14, ADGRF1, AMTN, ALKBH7, MRPL41, CRLS1, THOC3

Column: 41368_2023_260_MOESM2_ESM.xlsx-up_PD_vs_PS_65-gene_id; 41368_2023_260_MOESM2_ESM.xlsx-up_PD_vs_PS_65-gene_symbol
Caption: human palate (Fig. 3a–d). Complete gene sets and annotations are found in Supplementary File **2**  Supplementary File 2
Genes (37): PROM1, VTCN1, ATP6V1B1, PDF, PTPRT, BPIFB2, GALNT4, CCL28, MUC5B, TXNDC5, SCGB3A1, AGR2, PIGR, MLPH, MUC7, CRACR2A, COL9A1, DNAH5, MYBPC1, UNC5A, PRR15, TCN1, SRXN1, FDCSP, TMEM178A, WIPF3, CRISP3, DMBT1, PLPPR1, ZG16B, FOLR1, ATP6V0C, TTC36, SYT13, NME1-NME2, SPDEF, LTF

Column: 41368_2023_260_MOESM2_ESM.xlsx-down_PD_vs_PS_19-gene_id; 41368_2023_260_MOESM2_ESM.xlsx-down_PD_vs_PS_19-gene_symbol
Caption: human palate (Fig. 3a–d). Complete gene sets and annotations are found in Supplementary File **2**  Supplementary File 2
Genes (15): GZMB, CXCL10, CD1B, IGFL1, CXCL11, ICOS, GZMK, CD52, TIGIT, CRTAM, TRAT1, PLA2G7, GBP5, CXCL13, CYP1A1

Column: 41368_2023_Article_260.nxml--Gene_symbol
Caption: of the genes in these two sets can be clearly categorized to function in **1**  Functional categorization of genes belonging to the gene sets specifically upregulated in P- versus A- as well as in PD- versus AD-CTGs, and associated with ECM organization and connective tissue development1. Building the ECM1.1 Collagens91,92COL1A1COL1A2COL3A1COL5A1COL5A2COL6A1COL6A2COL10A1COL11A1COL12A1COL16A1COL23A1COL27A11.2 Genes encoding other structural proteins93–97ACANCRISPLD2ECM2FBN2ITGA11MFAP2THBS2TNCVCAN2. ECM remodeling and regulation2.1 Collagen biosynthetic and crosslinking processes98,99LOXLOXL2P3H3P3H4RCN3SERPINH12.2 Matrix degradation (including type I procollagen cleavage)100–102ADAMTS2ADAMTS3ADAMTS18PCOLCEMMP2MMP7MMP14MMP27
Genes (36): COL12A1, COL27A1, MMP2, LOX, COL1A2, MFAP2, LOXL2, COL5A1, ADAMTS2, COL11A1, MMP14, ADAMTS3, MMP7, SERPINH1, RCN3, COL16A1, COL6A2, COL5A2, VCAN, P3H4, COL23A1, THBS2, ECM2, P3H3, ACAN, CRISPLD2, ADAMTS18, FBN2, COL1A1, PCOLCE, MMP27, COL6A1, COL3A1, TNC, ITGA11, COL10A1
